Paper: PMC5672848
Source: Rummagene, which extracts columns of genes from supplementary tables. Genes are given as human symbols even where the study used another organism, and not in the table's order.

Column: clep-9-517.nxml--Protein_marker
Caption: a much lower number of CRC cases (n=41). The respective results are listed in **Table 2**  Diagnostic performance of 12 significant protein markersFold change (CRC vs free of neoplasm)GDF-15AREGTRAILR-2IL-6AMHE4TNFR-2ILT3CEACXCL9TNFR-1HGF
Genes (7): AREG, CXCL9, GDF15, HGF, IL6, LILRB4, WFDC2
